Paper: PMC9163809
Source: Rummagene, which extracts columns of genes from supplementary tables. Genes are given as human symbols even where the study used another organism, and not in the table's order.

Column: Table1.xlsx-BDA-Unnamed_6
Caption: Click here for additional data file
Genes (5): KRT84, PRDM9, IHH, RAVER2, IFNGR2
